Paper: PMC8365087
Source: Rummagene, which extracts columns of genes from supplementary tables. Genes are given as human symbols even where the study used another organism, and not in the table's order.

Column: fmed-08-643607.nxml--Unnamed_0
Caption: heart (130) and colorectal carcinoma (119, 131). This analysis identified in total 28 genes (**Table 1**)  Angiocrine barrier-modulating candidate genes in inflammatory bowel diseaseCLUCST3FBN2GDF15MGPEDN1IGF2TIMP1LOXL2CST1A2MMMP14FBLN1VWFPDIA3WFDC2BSGCXCL10PTGDSSAA2SAA1ICAM1SPARCL1VWA1FGFR1PTGS1CTSHTNFRSF1B
Genes (28): A2M, BSG, CLU, CST1, CST3, CTSH, CXCL10, EDN1, FBLN1, FBN2, FGFR1, GDF15, ICAM1, IGF2, LOXL2, MGP, MMP14, PDIA3, PTGDS, PTGS1, SAA1, SAA2, SPARCL1, TIMP1, TNFRSF1B, VWA1, VWF, WFDC2
